Paper: PMC12644163
Gene lists read by software from the paper's tables and supplementary files (Rummagene). Names were converted to human gene symbols, whatever the organism studied; row order is not kept.

Column: 10238_2025_1941_MOESM1_ESM.docx-0-Gene_Name; 10238_2025_1941_MOESM4_ESM.xlsx-Sheet1-Unnamed_0
Genes (11): CRABP2 CRIP1 GAPDH HLA-DQB2 KHDRBS3 PTPRF SV2A TFAP2C TGM3 ULK1 VWA5A

Column: 10238_2025_1941_MOESM3_ESM.xlsx-3_mul_variateCox-Table_S3_Multivariate_COX_regression
Genes (9): CRABP2 CRIP1 KHDRBS3 PTPRF SV2A TFAP2C TGM3 ULK1 VWA5A

Column: 10238_2025_1941_MOESM6_ESM.xlsx-mRNA_miRNA-Unnamed_4
Genes (8): CRABP2 HLA-DQB2 KHDRBS3 PTPRF SV2A TFAP2C ULK1 VWA5A

Column: 10238_2025_1941_MOESM7_ESM.xlsx-Sheet1-Unnamed_1
Genes (10): CRABP2 CRIP1 HLA-DQB2 KHDRBS3 PTPRF SV2A TFAP2C TGM3 ULK1 VWA5A
